Paper: PMC12648046
Source: Rummagene, which extracts columns of genes from supplementary tables. Genes are given as human symbols even where the study used another organism, and not in the table's order.

Column: main.nxml-Table_1-Gene
Genes (37): AHR CASP1 CCN6 CCR6 CD40LG CD44 CHI3L1 CTLA4 CXCL12 DPP4 DUSP22 EBF3 FOXO1 FOXP3 GALNT9 IL10 IL6 IRX1 JUN KRAS LBH MAP3K5 MEFV PADI4 PARP9 PTEN PTPN11 SFRP2 SMAD7 STAT1 STAT3 TBX5 TGFBR2 TNFAIP8 TNFRSF25 UBASH3A ZBTB38
